Paper: PMC13668623
Gene lists read by software from the paper's tables and supplementary files (Rummagene). Names were converted to human gene symbols, whatever the organism studied; row order is not kept.

Column: jci-136-198863-s224.xlsx-Sfig_dD-Unnamed_0
Genes (8): CALCA, CCL2, CCL20, CCL5, CXCL10, CXCL5, CXCL9, LIF
